Paper: PMC13523966
Gene lists read by software from the paper's tables and supplementary files (Rummagene). Names were converted to human gene symbols, whatever the organism studied; row order is not kept.

Column: bi-16-32796-s001.pdf-30-C1orf112
Genes (5): FGR NFYA FUCA2 GCLC CFH
